Gene lists read by software from the paper's tables and supplementary files (Rummagene). Names were converted to human gene symbols, whatever the organism studied; row order is not kept.

Genes (52): ASPSCR1, EFEMP1, HERC1, LPAR2, H2BC3, PPAN, BOP1, ARHGAP6, RECK, SS18, KRT8, DNASE2, PSD3, GRK6, RUNX1T1, FAT4, MTAP, PDE8A, FCHO1, ACOT7, PEX3, ABCA1, EHMT2, GULP1, UBL3, SKIC3, SEC63, RAB2A, TAX1BP1, TWNK, SIRT1, HDHD3, SRRT, COLGALT1, PAOX, SRSF11, LEPR, ZBTB16, ITM2B, CERK, EID1, KCNAB1, RNF121, KL, PIGB, PRKD3, REV3L, RB1CC1, TSPAN7, HNRNPU, CLN6, IGFBP5
Column: v1.xml-Table_1-Gene

Paper: PMC7039050
